Paper: PMC13553295 (part 1 of 2)
Source: Rummagene, which extracts columns of genes from supplementary tables. Genes are given as human symbols even where the study used another organism, and not in the table's order.

Column: 41588_2026_2714_MOESM1_ESM.pdf-7-FOXA2; 41588_2026_2714_MOESM1_ESM.pdf-7-FOXA2_1; 41588_2026_2714_MOESM1_ESM.pdf-7-FOXA2_2
Genes (49): BNC2, CDX2, CEBPG, CREB3L3, CREB3L4, ELF3, ESRRA, ETS1, ETV4, FOXA3, GAS7, GATA4, GATA6, GLI3, HDAC1, HES6, HNF1A, HNF4A, HOPX, HR, KLF12, MAF, MLX, NPAS1, NR0B2, NR2F6, NR3C1, OVOL2, PHTF2, PRRX1, RORA, RORC, RUNX2, SMAD7, SNAI2, SOX9, TCF4, TEAD1, TRPS1, TSHZ3, ZDHHC23, ZDHHC9, ZEB1, ZEB2, ZFHX4, ZFPM2, ZNF423, ZNF521, ZNF532

Column: 41588_2026_2714_MOESM1_ESM.pdf-8-Unnamed_1
Genes (25): AATF, ECSIT, EDF1, HDGF, HMG20B, ILF2, IRF6, NFATC2, PA2G4, PHB1, PHF5A, SARNP, SLC30A9, TAF10, TAF5L, TSLIG1, VPS72, YBX1, YY1, ZC3H15, ZFAND1, ZMAT1, ZMAT5, ZNF622, ZNF662

Column: 41588_2026_2714_MOESM1_ESM.pdf-8-Unnamed_4
Genes (22): AATF, CREB3, ECSIT, EDF1, HDGF, HMG20B, ILF2, IRF6, MLX, NFATC2, PA2G4, PHB1, PHF5A, SLC30A9, TAF10, TSLIG1, VPS72, YBX1, YY1, ZC3H15, ZNF622, ZNF662

Column: 41588_2026_2714_MOESM1_ESM.pdf-9-Unnamed_2
Genes (41): AATF, BHLHE22, ECSIT, EDF1, ERG, HDGF, HMG20B, ILF2, IRF6, NFATC2, PA2G4, PHB1, PHF5A, POU5F2, POU6F1, PTF1A, RBPJL, SARNP, SLC30A9, STAT5B, TAF10, TAF5L, TSLIG1, VPS72, YBX1, YY1, ZBTB20, ZC3H15, ZFAND1, ZMAT1, ZMAT5, ZNF169, ZNF333, ZNF445, ZNF471, ZNF622, ZNF641, ZNF660, ZNF662, ZNF780B, ZNF862

Column: 41588_2026_2714_MOESM1_ESM.pdf-9-Unnamed_4
Genes (36): AATF, BHLHE22, CREB3, ECSIT, EDF1, ERG, HDGF, HMG20B, ILF2, IRF6, MLX, NFATC2, PA2G4, PHB1, PHF5A, POU5F2, POU6F1, PTF1A, RBPJL, SLC30A9, STAT5B, TAF10, TSLIG1, VPS72, YBX1, YY1, ZC3H15, ZMAT1, ZNF169, ZNF445, ZNF471, ZNF622, ZNF641, ZNF660, ZNF662, ZNF862

Column: 41588_2026_2714_MOESM3_ESM.xlsx-ST1_RPs-List_of_regulatory_proteins_used_in_this_study; 41588_2026_2714_MOESM3_ESM.xlsx-ST10_ICGC-TCGA_signature-VIPER_bulk_signature_ICGC_TCGA
Genes (1816): AATF, ADNP, ADNP2, AEBP1, AEBP2, AFF1, AFF3, AFF4, AHCTF1, AHR, AIRE, AKNA, ALX1, ALX3, ALX4, ANKRD1, ANKRD30A, ANKZF1, APP, AR, ARGFX, ARHGAP35, ARID3A, ARID4A, ARNT, ARNT2, ARX, ASCL1, ASCL2, ASCL3, ASCL4, ASH1L, ASH2L, ATAD2, ATF1, ATF2, ATF3, ATF4, ATF5, ATF6, ATF6B, ATF7, ATOH1, ATOH7, ATOH8, BACH1, BACH2, BARHL1, BARHL2, BARX1, BARX2, BATF, BATF2, BATF3, BAZ1A, BAZ1B, BAZ2A, BAZ2B, BBX, BCL11A, BCL11B, BCL3, BCL6, BCL6B, BCLAF1, BHLHA15, BHLHA9, BHLHE22, BHLHE23, BHLHE40, BHLHE41, BLZF1, BMAL1, BMAL2, BMPR1A, BNC1, BNC2, BORCS8-MEF2B, BPTF, BRD8, BRPF1, BSX, BTAF1, BUD31, CAMTA1, CAPN15, CARF, CARHSP1, CASZ1, CBFA2T2, CBFA2T3, CBFB, CBL, CBLL2, CBX2, CC2D1A, CDKN2A, CDX1, CDX2, CDX4, CEBPA, CEBPB, CEBPD, CEBPE, CEBPG, CEBPZ, CERS2, CERS3, CERS4, CERS5, CERS6, CGGBP1, CHAMP1, CHD5, CIC, CITED1, CITED2, CIZ1, CLOCK, CNBP, CNOT7, CNOT8, CREB1, CREB3, CREB3L1, CREB3L2, CREB3L3, CREB3L4, CREB5, CREBBP, CREBL2, CREBRF, CREBZF, CREM, CRTC2, CRX, CSRNP1, CSRNP2, CSRNP3, CTBP1, CTBP2, CTCF, CTCFL, CTNNB1, CUX1, CUX2, CXXC1, DBP, DBX1, DBX2, DDIT3, DENND4A, DLX1, DLX2, DLX3, DLX4, DLX5, DLX6, DMAP1, DMBX1, DMRT1, DMRT2, DMRT3, DMRTA1, DMRTA2, DMRTB1, DMRTC1B, DMRTC2, DMTF1, DNLZ, DNMT3A, DNMT3B, DPRX, DRAP1, DRGX, DUX3, DUX5, DUXA, DZIP3, E2F1, E2F2, E2F3, E2F4, E2F5, E2F6, E2F7, E2F8, E4F1, EBF1, EBF2, EBF3, EBF4, ECSIT, EDF1, EGR1, EGR2, EGR3, EGR4, EHF, ELF1, ELF2, ELF3, ELF4, ELF5, ELK1, ELK3, ELK4, EMX1, EMX2, EN1, EN2, ENO1, EOMES, EP300, EPAS1, ERF, ERG, ERV3-1, ESR1, ESR2, ESRRA, ESRRB, ESRRG, ESX1, ETS1, ETS2, ETV1, ETV2, ETV3, ETV3L, ETV4, ETV5, ETV6, ETV7, EVX1, EVX2, EWSR1, FBXW7, FERD3L, FEV, FEZF1, FEZF2, FIZ1, FLI1, FLYWCH1, FOS, FOSB, FOSL1, FOSL2, FOXA1, FOXA2, FOXA3, FOXB1, FOXB2, FOXC1, FOXC2, FOXD1, FOXD2, FOXD3, FOXD4, FOXD4L1, FOXD4L3, FOXD4L4, FOXD4L5, FOXD4L6, FOXE1, FOXE3, FOXF1, FOXF2, FOXG1, FOXH1, FOXI1, FOXI2, FOXI3, FOXJ1, FOXJ2, FOXJ3, FOXK1, FOXK2, FOXL1, FOXL2, FOXM1, FOXN1, FOXN2, FOXN3, FOXN4, FOXO1, FOXO3, FOXO4, FOXO6, FOXP1, FOXP2, FOXP3, FOXP4, FOXQ1, FOXR1, FOXR2, FOXS1, FUBP1, FUBP3, GABPA, GABPB1, GABPB2, GAS7, GATA1, GATA2, GATA3, GATA4, GATA5, GATA6, GATAD1, GATAD2A, GATAD2B, GBX1, GBX2, GCFC2, GCM1, GCM2, GFI1, GFI1B, GLI1, GLI2, GLI3, GLIS1, GLIS2, GLIS3, GLMP, GMEB1, GON4L, GPBP1, GPBP1L1, GRHL1, GRHL2, GRHL3, GSC, GSC2, GSX1, GSX2, GTF2H2, GTF2H3, GTF2H4, GTF2I, GTF2IRD1, GTF2IRD2, GTF2IRD2B, GZF1, HAND1, HAND2, HBP1, HCFC1, HCLS1, HDAC1, HDAC2, HDGF, HDX, HELT, HELZ, HES1, HES2, HES3, HES4, HES5, HES6, HES7, HESX1, HEY1, HEY2, HEYL, HHEX, HIC1, HIC2, HIF1A, HIF3A, HINFP, HIRA, HIVEP1, HIVEP2, HIVEP3, HLF, HLTF, HLX, HMBOX1, HMG20A, HMG20B, HMGA1, HMGA2, HMGB1, HMGB2, HMGN5, HMX1, HMX2, HMX3, HNF1A, HNF1B, HNF4A, HNF4G, HNRNPAB, HOMEZ, HOPX, HOXA1, HOXA10, HOXA11, HOXA13, HOXA2, HOXA3, HOXA4, HOXA5, HOXA6, HOXA7, HOXA9, HOXB1, HOXB13, HOXB2, HOXB3, HOXB4, HOXB5, HOXB6, HOXB7, HOXB8, HOXB9, HOXC10, HOXC11, HOXC12, HOXC13, HOXC4, HOXC5, HOXC6, HOXC8, HOXC9, HOXD1, HOXD10, HOXD11, HOXD12, HOXD13, HOXD3, HOXD4, HOXD8, HOXD9, HR, HSF1, HSF2, HSF4, HSF5, HSFX1, HSFX2, HSFY1, HSFY2, ID1, ID3, IFI16, IFT57, IKZF1, IKZF2, IKZF3, IKZF4, IKZF5, ILF2, ILF3, INSM1, INSM2, IRF1, IRF2, IRF3, IRF4, IRF5, IRF6, IRF7, IRF8, IRF9, IRX1, IRX2, IRX3, IRX4, IRX5, IRX6, ISL1, ISL2, ISX, JARID2, JAZF1, JDP2, JUN, JUNB, JUND, KAT7, KCNH8, KDM1A, KDM3A, KDM5A, KDM5B, KDM5C, KLF1, KLF10, KLF11, KLF12, KLF13, KLF14, KLF15, KLF16, KLF17, KLF2, KLF3, KLF4, KLF5, KLF6, KLF7, KLF8, KLF9, KMT2A, KRABD4, KRABD5, L3MBTL1, L3MBTL4, LBX1, LBX2, LCOR, LEF1, LEUTX, LHX1, LHX2, LHX3, LHX4, LHX5, LHX6, LHX8, LHX9, LITAF, LMO1, LMO2, LMO4, LMX1A, LMX1B, LYL1, LZTFL1, LZTR1, LZTS1, MAEL, MAF, MAFA, MAFB, MAFF, MAFG, MAFK, MAPK8IP1, MAX, MAZ, MBD1, MECOM, MECP2, MED1, MEF2A, MEF2B, MEF2C, MEF2D, MEIS1, MEIS2, MEIS3, MEOX1, MEOX2, MESP1, MESP2, MGA, MIDEAS, MIER1, MIER2, MIER3, MITF, MIXL1, MKX, MLLT10, MLX, MLXIP, MLXIPL, MMP14, MNT, MNX1, MORC1, MORC2, MORC3, MORC4, MRPL28, MRRF, MRTFA, MRTFB, MSC, MSGN1, MSL3, MSRB2, MSS51, MSX1, MSX2, MTA1, MTA2, MTA3, MTF1, MTF2, MXD1, MXD3, MXD4, MYB, MYBL1, MYBL2, MYC, MYCL, MYCN, MYF5, MYF6, MYNN, MYOD1, MYOG, MYPOP, MYRF, MYRFL, MYT1, MYT1L, MZF1, NANOG, NANOGNB, NAT14, NCOR1, NEUROD1, NEUROD2, NEUROD6, NEUROG1, NEUROG2, NEUROG3, NFAT5, NFATC1, NFATC2, NFATC3, NFATC4, NFE2, NFE2L1, NFE2L2, NFE2L3, NFIA, NFIB, NFIC, NFIL3, NFIX, NFKB1, NFKB2, NFRKB, NFX1, NFXL1, NFYA, NFYB, NFYC, NHLH1, NHLH2, NKRF, NKX1-2, NKX2-1, NKX2-2, NKX2-3, NKX2-4, NKX2-5, NKX2-6, NKX2-8, NKX3-1, NKX3-2, NKX6-1, NKX6-2, NKX6-3, NME1-NME2, NME2, NOAZFP, NOBOX, NOCT, NOLC1, NOTCH1, NOTCH2, NOTCH2NLA, NOTCH3, NOTCH4, NOTO, NPAS1, NPAS2, NPAS3, NPAS4, NPAT, NR0B1, NR0B2, NR1D1, NR1D2, NR1H2, NR1H3, NR1H4, NR1I2, NR1I3, NR2C1, NR2C2, NR2E1, NR2E3, NR2F1, NR2F2, NR2F6, NR3C1, NR3C2, NR4A1, NR4A2, NR4A3, NR5A1, NR5A2, NR6A1, NRF1, NRK, NRL, NSD2, OLIG1, OLIG2, OLIG3, ONECUT1, ONECUT2, ONECUT3, OTP, OTX1, OTX2, OVOL1, OVOL2, OVOL3, PA2G4, PATZ1, PAX1, PAX2, PAX3, PAX4, PAX5, PAX6, PAX7, PAX8, PAX9, PAXBP1, PBX1, PBX2, PBX3, PBX4, PCGF2, PCGF6, PDX1, PEG3, PFDN1, PGBD1, PGR, PHB1, PHF1, PHF2, PHF20, PHF21A, PHF5A, PHOX2A, PHOX2B, PHTF1, PHTF2, PITX1, PITX2, PITX3, PKNOX1, PKNOX2, PLAG1, PLAGL1, PLAGL2, PML, POU1F1, POU2F1, POU2F2, POU2F3, POU3F1, POU3F2, POU3F3, POU3F4, POU4F1, POU4F2, POU4F3, POU5F1, POU5F1B, POU5F2, POU6F1, POU6F2, PPARA, PPARD, PPARG, PRDM1, PRDM10, PRDM12, PRDM13, PRDM14, PRDM15, PRDM16, PRDM2, PRDM4, PRDM5, PRDM8, PREB, PRKDC, PROP1, PROX1, PRRX1, PRRX2, PSMC3IP, PTF1A, PTTG1, PURA, PURB, RARA, RARB, RARG, RAX, RAX2, RB1, RBAK, RBCK1, RBL1, RBL2, RBPJ, RBPJL, RBSN, RC3H1, RC3H2, RCAN1, RCHY1, RCOR2, REL, RELA, RELB, RERE, REST, REXO4, RFX1, RFX2, RFX3, RFX4, RFX5, RFX6, RFX7, RFXANK, RFXAP, RHOXF1, RHOXF2, RHOXF2B, RLF, RNF141, RNF4, RNF6, RORA, RORB, RORC, RPL7, RREB1, RRN3, RTL3, RTL4, RUNX1, RUNX1T1, RUNX2, RUNX3, RXRA, RXRB, RXRG, SALL1, SALL2, SALL4, SARNP, SATB1, SATB2, SCAND1, SCAND3, SCMH1, SCML1, SCML2, SCML4, SCRT1, SCRT2, SCX, SCYL1, SEBOX, SHOX, SHOX2, SIM1, SIM2, SIN3A, SIX1, SIX2, SIX3, SIX4, SIX5, SIX6, SLC26A3, SLC2A4RG, SLC30A9, SMAD1, SMAD2, SMAD3, SMAD4, SMAD5, SMAD6, SMAD7, SMAD9, SMARCA4, SNAI1, SNAI2, SNAI3, SNAPC2, SNAPC4, SNAPC5, SOHLH1, SOHLH2, SOX1, SOX10, SOX11, SOX12, SOX13, SOX14, SOX15, SOX17, SOX18, SOX2, SOX21, SOX3, SOX30, SOX4, SOX5, SOX6, SOX7, SOX8, SOX9, SP1, SP100, SP140, SP2, SP3, SP4, SP5, SP6, SP7, SP8, SPDEF, SPEN, SPI1, SPIB, SPIC, SPZ1, SREBF1, SREBF2, SRF, SRY, ST18, STAT1, STAT2, STAT3, STAT4, STAT5A, STAT5B, STAT6, STRN3, SUPT4H1, SUPT6H, TADA2A, TADA3, TAF10, TAF12, TAF13, TAF1B, TAF1D, TAF2, TAF4, TAF4B, TAF5, TAF5L, TAF6, TAF7, TAF9, TAF9B, TAL1, TAL2, TARDBP, TBL1X, TBL1XR1, TBP, TBPL2, TBR1, TBX1, TBX10, TBX15, TBX18, TBX19, TBX2, TBX20, TBX21, TBX22, TBX3, TBX4, TBX5, TBX6, TBXT, TCEAL1, TCEANC2, TCF12, TCF15, TCF19, TCF20, TCF21, TCF23, TCF25, TCF3, TCF4, TCF7, TCF7L1, TCF7L2, TCFL5, TEAD1, TEAD2, TEAD3, TEAD4, TEF, TFAM, TFAP2A, TFAP2B, TFAP2C, TFAP2D, TFAP2E, TFAP4, TFCP2, TFCP2L1, TFDP1, TFDP2, TFDP3, TFE3, TFEB, TFEC, TFIP11, TGIF1, TGIF2, TGIF2LX, TGIF2LY, THAP1, THAP11, THAP7, THOC1, THRA, THRB, TLX1, TLX2, TLX3, TMEM229A, TOP2A, TOP2B, TOX2, TP53, TP63, TP73, TPRX1, TRAFD1, TRERF1, TRIM16, TRIM22, TRIM25, TRIM27, TRIM28, TRIM29, TRPS1, TSC22D1, TSC22D2, TSC22D3, TSC22D4, TSHZ1, TSHZ2, TSHZ3, TSLIG1, TULP4, TUT4, TUT7, TWIST1, TWIST2, UBN1, UBP1, UHRF1, UNCX, USF1, USF2, UTF1, VAV1, VAX1, VAX2, VDR, VENTX, VEZF1, VPS72, VSX1, VSX2, WIZ, WNT5A, WT1, XBP1, YBX1, YBX2, YBX3, YEATS4, YY1, YY2, ZBBX, ZBED1, ZBED2, ZBED3, ZBED4, ZBTB1, ZBTB10, ZBTB11, ZBTB12, ZBTB14, ZBTB16, ZBTB17, ZBTB18, ZBTB2, ZBTB20, ZBTB21, ZBTB22, ZBTB24, ZBTB25, ZBTB26, ZBTB3, ZBTB32, ZBTB33, ZBTB34, ZBTB35, ZBTB37, ZBTB38, ZBTB39, ZBTB4, ZBTB40, ZBTB41, ZBTB43, ZBTB44, ZBTB45, ZBTB46, ZBTB47, ZBTB48, ZBTB49, ZBTB5, ZBTB6, ZBTB7A, ZBTB7B, ZBTB7C, ZBTB8A, ZBTB9, ZC3H10, ZC3H11A, ZC3H12A, ZC3H12B, ZC3H12C, ZC3H12D, ZC3H13, ZC3H14, ZC3H15, ZC3H18, ZC3H3, ZC3H4, ZC3H6, ZC3H7A, ZC3H7B, ZC3H8, ZC3HAV1, ZC3HAV1L, ZC3HC1, ZC4H2, ZCCHC10, ZCCHC12, ZCCHC13, ZCCHC14, ZCCHC17, ZCCHC2, ZCCHC24, ZCCHC3, ZCCHC4, ZCCHC7, ZCCHC8, ZCCHC9, ZCRB1, ZCWPW1, ZCWPW2, ZDBF2, ZDHHC1, ZDHHC11, ZDHHC11B, ZDHHC12, ZDHHC13, ZDHHC14, ZDHHC15, ZDHHC16, ZDHHC17, ZDHHC18, ZDHHC19, ZDHHC2, ZDHHC20, ZDHHC21, ZDHHC22, ZDHHC23, ZDHHC24, ZDHHC3, ZDHHC4, ZDHHC5, ZDHHC6, ZDHHC7, ZDHHC8, ZDHHC9, ZEB1, ZEB2, ZFAND1, ZFAND2A, ZFAND2B, ZFAND3, ZFAND5, ZFAND6, ZFAT, ZFC3H1, ZFHX2, ZFHX3, ZFHX4, ZFP1, ZFP14, ZFP2, ZFP28, ZFP3, ZFP30, ZFP36, ZFP36L1, ZFP36L2, ZFP37, ZFP41, ZFP42, ZFP57, ZFP62, ZFP64, ZFP69, ZFP69B, ZFP82, ZFP90, ZFP91, ZFP92, ZFPL1, ZFPM1, ZFPM2, ZFR, ZFR2, ZFX, ZFY, ZFYVE1, ZFYVE16, ZFYVE19, ZFYVE21, ZFYVE26, ZFYVE27, ZFYVE28, ZFYVE9, ZGLP1, ZGPAT, ZHX1, ZHX2, ZHX3, ZIC1, ZIC2, ZIC3, ZIC5, ZIK1, ZIM2, ZIM3, ZKSCAN1, ZKSCAN2, ZKSCAN3, ZKSCAN4, ZKSCAN5, ZKSCAN7, ZKSCAN8, ZMAT1, ZMAT2, ZMAT3, ZMAT4, ZMAT5, ZMIZ1, ZMIZ2, ZMYM1, ZMYM2, ZMYM3, ZMYM4, ZMYM5, ZMYM6, ZMYND10, ZMYND11, ZMYND12, ZMYND15, ZMYND19, ZMYND8, ZNF10, ZNF100, ZNF101, ZNF106, ZNF107, ZNF112, ZNF114, ZNF117, ZNF12, ZNF121, ZNF124, ZNF132, ZNF133, ZNF134, ZNF135, ZNF136, ZNF138, ZNF14, ZNF140, ZNF141, ZNF142, ZNF146, ZNF148, ZNF154, ZNF155, ZNF157, ZNF16, ZNF160, ZNF165, ZNF169, ZNF17, ZNF174, ZNF175, ZNF177, ZNF18, ZNF180, ZNF181, ZNF182, ZNF184, ZNF185, ZNF189, ZNF19, ZNF195, ZNF197, ZNF2, ZNF20, ZNF200, ZNF202, ZNF205, ZNF207, ZNF208, ZNF211, ZNF212, ZNF213, ZNF214, ZNF215, ZNF217, ZNF219, ZNF22, ZNF221, ZNF222, ZNF223, ZNF224, ZNF225, ZNF226, ZNF227, ZNF229, ZNF23, ZNF230, ZNF232, ZNF233, ZNF234, ZNF235, ZNF236, ZNF239, ZNF24, ZNF248, ZNF25, ZNF250, ZNF251, ZNF253, ZNF254, ZNF256, ZNF257, ZNF26, ZNF260, ZNF263, ZNF264, ZNF266, ZNF267, ZNF268, ZNF273, ZNF274, ZNF275, ZNF276, ZNF277, ZNF28, ZNF280A, ZNF280B, ZNF280C, ZNF280D, ZNF281, ZNF282, ZNF283, ZNF284, ZNF285, ZNF286A, ZNF287, ZNF292, ZNF296, ZNF3, ZNF30, ZNF300, ZNF302, ZNF304, ZNF311, ZNF316, ZNF317, ZNF318, ZNF319, ZNF32, ZNF320, ZNF322, ZNF324, ZNF324B, ZNF326, ZNF329, ZNF331, ZNF333, ZNF334, ZNF335, ZNF337, ZNF33A, ZNF33B, ZNF34, ZNF341, ZNF343, ZNF346, ZNF347, ZNF35, ZNF350, ZNF354A, ZNF354B, ZNF354C, ZNF358, ZNF362, ZNF365, ZNF366, ZNF367, ZNF37A, ZNF382, ZNF383, ZNF384, ZNF385A, ZNF385B, ZNF385C, ZNF385D, ZNF391, ZNF394, ZNF395, ZNF396, ZNF397, ZNF398, ZNF404, ZNF407, ZNF408, ZNF41, ZNF410, ZNF414, ZNF415, ZNF416, ZNF417, ZNF418, ZNF419, ZNF420, ZNF423, ZNF425, ZNF426, ZNF428, ZNF429, ZNF43, ZNF430, ZNF431, ZNF432, ZNF433, ZNF436, ZNF438, ZNF439, ZNF44, ZNF440, ZNF441, ZNF442, ZNF443, ZNF444, ZNF445, ZNF446, ZNF449, ZNF45, ZNF451, ZNF454, ZNF460, ZNF461, ZNF462, ZNF467, ZNF468, ZNF469, ZNF470, ZNF471, ZNF473, ZNF474, ZNF479, ZNF48, ZNF480, ZNF483, ZNF484, ZNF485, ZNF486, ZNF488, ZNF490, ZNF491, ZNF492, ZNF493, ZNF496, ZNF497, ZNF500, ZNF501, ZNF502, ZNF503, ZNF506, ZNF507, ZNF510, ZNF511, ZNF512, ZNF512B, ZNF513, ZNF514, ZNF516, ZNF517, ZNF518A, ZNF518B, ZNF519, ZNF521, ZNF524, ZNF526, ZNF527, ZNF528, ZNF529, ZNF530, ZNF532, ZNF534, ZNF536, ZNF540, ZNF541, ZNF543, ZNF544, ZNF546, ZNF547, ZNF548, ZNF549, ZNF550, ZNF551, ZNF552, ZNF554, ZNF555, ZNF556, ZNF557, ZNF558, ZNF559, ZNF560, ZNF561, ZNF562, ZNF563, ZNF564, ZNF565, ZNF566, ZNF567, ZNF568, ZNF569, ZNF57, ZNF570, ZNF571, ZNF572, ZNF573, ZNF574, ZNF575, ZNF576, ZNF577, ZNF578, ZNF579, ZNF580, ZNF581, ZNF582, ZNF583, ZNF584, ZNF585A, ZNF585B, ZNF586, ZNF587, ZNF589, ZNF592, ZNF593, ZNF594, ZNF595, ZNF596, ZNF597, ZNF598, ZNF599, ZNF600, ZNF606, ZNF607, ZNF608, ZNF609, ZNF610, ZNF611, ZNF613, ZNF614, ZNF615, ZNF616, ZNF618, ZNF619, ZNF620, ZNF621, ZNF622, ZNF623, ZNF624, ZNF625, ZNF626, ZNF627, ZNF628, ZNF629, ZNF630, ZNF638, ZNF639, ZNF641, ZNF644, ZNF646, ZNF648, ZNF649, ZNF652, ZNF653, ZNF654, ZNF655, ZNF658, ZNF66, ZNF660, ZNF662, ZNF664, ZNF665, ZNF667, ZNF668, ZNF669, ZNF670, ZNF671, ZNF672, ZNF674, ZNF675, ZNF676, ZNF677, ZNF678, ZNF680, ZNF681, ZNF682, ZNF683, ZNF684, ZNF687, ZNF688, ZNF689, ZNF69, ZNF691, ZNF692, ZNF695, ZNF696, ZNF697, ZNF699, ZNF7, ZNF70, ZNF700, ZNF701, ZNF703, ZNF704, ZNF705A, ZNF705D, ZNF705G, ZNF706, ZNF707, ZNF708, ZNF709, ZNF71, ZNF710, ZNF711, ZNF713, ZNF714, ZNF716, ZNF717, ZNF718, ZNF721, ZNF726, ZNF727, ZNF728, ZNF730, ZNF732, ZNF735, ZNF737, ZNF74, ZNF740, ZNF746, ZNF747, ZNF749, ZNF750, ZNF75A, ZNF75D, ZNF76, ZNF761, ZNF763, ZNF764, ZNF765, ZNF766, ZNF768, ZNF77, ZNF770, ZNF771, ZNF772, ZNF773, ZNF774, ZNF775, ZNF776, ZNF777, ZNF778, ZNF780A, ZNF780B, ZNF782, ZNF784, ZNF785, ZNF786, ZNF787, ZNF789, ZNF79, ZNF790, ZNF791, ZNF792, ZNF793, ZNF799, ZNF8, ZNF80, ZNF800, ZNF804A, ZNF804B, ZNF805, ZNF808, ZNF81, ZNF813, ZNF816, ZNF821, ZNF823, ZNF827, ZNF829, ZNF83, ZNF830, ZNF831, ZNF835, ZNF836, ZNF837, ZNF839, ZNF84, ZNF841, ZNF843, ZNF844, ZNF845, ZNF846, ZNF85, ZNF852, ZNF853, ZNF860, ZNF862, ZNF875, ZNF90, ZNF91, ZNF92, ZNF93, ZNF98, ZNF99, ZNFX1, ZNHIT1, ZNHIT2, ZNHIT3, ZNHIT6, ZPR1, ZRANB1, ZRANB2, ZRANB3, ZRSR2, ZSCAN1, ZSCAN10, ZSCAN12, ZSCAN16, ZSCAN18, ZSCAN2, ZSCAN20, ZSCAN21, ZSCAN22, ZSCAN23, ZSCAN25, ZSCAN26, ZSCAN29, ZSCAN30, ZSCAN31, ZSCAN32, ZSCAN4, ZSCAN5A, ZSCAN5B, ZSCAN9, ZSWIM1, ZSWIM2, ZSWIM3, ZSWIM4, ZSWIM5, ZSWIM6, ZSWIM7, ZUP1, ZXDA, ZXDB, ZXDC, ZZEF1, ZZZ3

Column: 41588_2026_2714_MOESM3_ESM.xlsx-ST2_VIPER_1-VIPER_inferred_protein_activity_across_the_six_cell_states
Genes (1771): AATF, ADNP, ADNP2, AEBP1, AEBP2, AFF1, AFF3, AFF4, AHCTF1, AHR, AIRE, AKNA, ALX1, ALX3, ALX4, ANKRD1, ANKRD30A, ANKZF1, APP, AR, ARGFX, ARID3A, ARID4A, ARNT, ARNT2, ARX, ASCL1, ASCL2, ASCL3, ASCL4, ASH1L, ASH2L, ATAD2, ATF1, ATF2, ATF3, ATF4, ATF5, ATF6, ATF6B, ATF7, ATOH1, ATOH7, ATOH8, BACH1, BACH2, BARHL1, BARHL2, BARX1, BARX2, BATF, BATF2, BATF3, BAZ1A, BAZ1B, BAZ2A, BAZ2B, BBX, BCL11A, BCL11B, BCL3, BCL6, BCL6B, BCLAF1, BHLHA15, BHLHA9, BHLHE22, BHLHE23, BHLHE40, BHLHE41, BLZF1, BMAL1, BMAL2, BMPR1A, BNC1, BNC2, BPTF, BRD8, BRPF1, BSX, BTAF1, BUD31, CAMTA1, CARHSP1, CASZ1, CBFA2T2, CBFA2T3, CBFB, CBL, CBLL2, CBX2, CC2D1A, CDKN2A, CDX1, CDX2, CDX4, CEBPA, CEBPB, CEBPD, CEBPE, CEBPG, CEBPZ, CGGBP1, CHD5, CIC, CITED1, CITED2, CIZ1, CLOCK, CNBP, CNOT7, CNOT8, CREB1, CREB3, CREB3L1, CREB3L2, CREB3L3, CREB3L4, CREB5, CREBBP, CREBL2, CREBZF, CREM, CRTC2, CRX, CSRNP1, CSRNP2, CSRNP3, CTBP1, CTBP2, CTCF, CTCFL, CTNNB1, CUX1, CUX2, CXXC1, DBP, DBX1, DBX2, DDIT3, DENND4A, DLX1, DLX2, DLX3, DLX4, DLX5, DLX6, DMAP1, DMBX1, DMRT1, DMRT2, DMRT3, DMRTA1, DMRTA2, DMRTB1, DMRTC1B, DMRTC2, DMTF1, DNLZ, DNMT3A, DNMT3B, DPRX, DRAP1, DRGX, DUX3, DUX5, DUXA, DZIP3, E2F1, E2F2, E2F3, E2F4, E2F5, E2F6, E2F7, E2F8, E4F1, EBF1, EBF2, EBF3, EBF4, ECSIT, EDF1, EGR1, EGR2, EGR3, EGR4, EHF, ELF1, ELF2, ELF3, ELF4, ELF5, ELK1, ELK3, ELK4, EMX1, EMX2, EN1, EN2, ENO1, EOMES, EP300, EPAS1, ERF, ERG, ESR1, ESR2, ESRRA, ESRRB, ESRRG, ESX1, ETS1, ETS2, ETV1, ETV2, ETV3, ETV3L, ETV4, ETV5, ETV6, ETV7, EVX1, EVX2, EWSR1, FBXW7, FERD3L, FEV, FEZF1, FEZF2, FIZ1, FLI1, FLYWCH1, FOS, FOSB, FOSL1, FOSL2, FOXA1, FOXA2, FOXA3, FOXB1, FOXB2, FOXC1, FOXC2, FOXD1, FOXD2, FOXD3, FOXD4, FOXD4L1, FOXD4L3, FOXD4L4, FOXD4L5, FOXD4L6, FOXE1, FOXE3, FOXF1, FOXF2, FOXG1, FOXH1, FOXI1, FOXI2, FOXI3, FOXJ1, FOXJ2, FOXJ3, FOXK1, FOXK2, FOXL1, FOXL2, FOXM1, FOXN1, FOXN2, FOXN3, FOXN4, FOXO1, FOXO3, FOXO4, FOXO6, FOXP1, FOXP2, FOXP3, FOXP4, FOXQ1, FOXR1, FOXR2, FOXS1, FUBP1, FUBP3, GABPA, GABPB1, GABPB2, GAS7, GATA1, GATA2, GATA3, GATA4, GATA5, GATA6, GATAD1, GATAD2A, GATAD2B, GBX1, GBX2, GCM1, GCM2, GFI1, GFI1B, GLI1, GLI2, GLI3, GLIS1, GLIS2, GLIS3, GMEB1, GON4L, GPBP1, GPBP1L1, GRHL1, GRHL2, GRHL3, GSC, GSC2, GSX1, GSX2, GTF2H2, GTF2H3, GTF2H4, GTF2I, GTF2IRD1, GTF2IRD2, GTF2IRD2B, GZF1, HAND1, HAND2, HBP1, HCFC1, HCLS1, HDAC1, HDAC2, HDGF, HDX, HELT, HELZ, HES1, HES2, HES3, HES4, HES5, HES6, HES7, HESX1, HEY1, HEY2, HEYL, HHEX, HIC1, HIC2, HIF1A, HIF3A, HINFP, HIRA, HIVEP1, HIVEP2, HIVEP3, HLF, HLTF, HLX, HMBOX1, HMG20A, HMG20B, HMGA1, HMGA2, HMGB1, HMGB2, HMGN5, HMX1, HMX2, HMX3, HNF1A, HNF1B, HNF4A, HNF4G, HNRNPAB, HOMEZ, HOPX, HOXA1, HOXA10, HOXA11, HOXA13, HOXA2, HOXA3, HOXA4, HOXA5, HOXA6, HOXA7, HOXA9, HOXB1, HOXB13, HOXB2, HOXB3, HOXB4, HOXB5, HOXB6, HOXB7, HOXB8, HOXB9, HOXC10, HOXC11, HOXC12, HOXC13, HOXC4, HOXC5, HOXC6, HOXC8, HOXC9, HOXD1, HOXD10, HOXD11, HOXD12, HOXD13, HOXD3, HOXD4, HOXD8, HOXD9, HR, HSF1, HSF2, HSF4, HSF5, HSFX1, HSFX2, HSFY1, HSFY2, ID1, ID3, IFI16, IFT57, IKZF1, IKZF2, IKZF3, IKZF4, IKZF5, ILF2, ILF3, INSM1, INSM2, IRF1, IRF2, IRF3, IRF4, IRF5, IRF6, IRF7, IRF8, IRF9, IRX1, IRX2, IRX3, IRX4, IRX5, IRX6, ISL1, ISL2, ISX, JARID2, JAZF1, JDP2, JUN, JUNB, JUND, KCNH8, KDM1A, KDM3A, KDM5A, KDM5B, KDM5C, KLF1, KLF10, KLF11, KLF12, KLF13, KLF14, KLF15, KLF16, KLF17, KLF2, KLF3, KLF4, KLF5, KLF6, KLF7, KLF8, KLF9, KRABD5, L3MBTL1, L3MBTL4, LBX1, LBX2, LCOR, LEF1, LEUTX, LHX1, LHX2, LHX3, LHX4, LHX5, LHX6, LHX8, LHX9, LITAF, LMO1, LMO2, LMO4, LMX1A, LMX1B, LYL1, LZTFL1, LZTR1, LZTS1, MAEL, MAF, MAFA, MAFB, MAFF, MAFG, MAFK, MAPK8IP1, MAX, MAZ, MBD1, MECOM, MECP2, MED1, MEF2A, MEF2B, MEF2C, MEF2D, MEIS1, MEIS2, MEIS3, MEOX1, MEOX2, MESP1, MESP2, MGA, MIER1, MIER2, MIER3, MITF, MIXL1, MKX, MLLT10, MLX, MLXIP, MLXIPL, MMP14, MNT, MNX1, MORC1, MORC2, MORC3, MORC4, MRPL28, MRRF, MRTFA, MRTFB, MSC, MSGN1, MSL3, MSRB2, MSX1, MSX2, MTA1, MTA2, MTA3, MTF1, MTF2, MXD1, MXD3, MXD4, MYB, MYBL1, MYBL2, MYC, MYCN, MYF5, MYF6, MYNN, MYOD1, MYOG, MYPOP, MYT1, MYT1L, MZF1, NANOG, NANOGNB, NAT14, NCOR1, NEUROD1, NEUROD2, NEUROD6, NEUROG1, NEUROG2, NEUROG3, NFAT5, NFATC1, NFATC2, NFATC3, NFATC4, NFE2, NFE2L1, NFE2L2, NFE2L3, NFIA, NFIB, NFIC, NFIL3, NFIX, NFKB1, NFKB2, NFRKB, NFX1, NFXL1, NFYA, NFYB, NFYC, NHLH1, NHLH2, NKRF, NKX1-2, NKX2-1, NKX2-2, NKX2-3, NKX2-4, NKX2-5, NKX2-6, NKX2-8, NKX3-1, NKX3-2, NKX6-1, NKX6-2, NKX6-3, NME1-NME2, NME2, NOAZFP, NOBOX, NOLC1, NOTCH1, NOTCH2, NOTCH2NLA, NOTCH3, NOTCH4, NOTO, NPAS1, NPAS2, NPAS3, NPAS4, NPAT, NR0B1, NR0B2, NR1D1, NR1D2, NR1H2, NR1H3, NR1H4, NR1I2, NR1I3, NR2C1, NR2C2, NR2E1, NR2E3, NR2F1, NR2F2, NR2F6, NR3C1, NR3C2, NR4A1, NR4A2, NR4A3, NR5A1, NR5A2, NR6A1, NRF1, NRK, NRL, NSD2, OLIG1, OLIG2, OLIG3, ONECUT1, ONECUT2, ONECUT3, OTP, OTX1, OTX2, OVOL1, OVOL2, OVOL3, PA2G4, PATZ1, PAX1, PAX2, PAX3, PAX4, PAX5, PAX6, PAX7, PAX8, PAX9, PBX1, PBX2, PBX3, PBX4, PCGF2, PCGF6, PDX1, PEG3, PFDN1, PGBD1, PGR, PHB1, PHF1, PHF2, PHF20, PHF21A, PHF5A, PHOX2A, PHOX2B, PHTF1, PHTF2, PITX1, PITX2, PITX3, PKNOX1, PKNOX2, PLAG1, PLAGL1, PLAGL2, PML, POU1F1, POU2F1, POU2F2, POU2F3, POU3F1, POU3F2, POU3F3, POU3F4, POU4F1, POU4F2, POU4F3, POU5F1, POU5F1B, POU5F2, POU6F1, POU6F2, PPARA, PPARD, PPARG, PRDM1, PRDM10, PRDM12, PRDM13, PRDM14, PRDM15, PRDM16, PRDM2, PRDM4, PRDM5, PRDM8, PREB, PRKDC, PROP1, PROX1, PRRX1, PRRX2, PSMC3IP, PTF1A, PTTG1, PURA, PURB, RARA, RARB, RARG, RAX, RAX2, RB1, RBAK, RBCK1, RBL1, RBL2, RBPJ, RBPJL, RC3H1, RC3H2, RCAN1, RCHY1, RCOR2, REL, RELA, RELB, RERE, REST, REXO4, RFX1, RFX2, RFX3, RFX4, RFX5, RFX6, RFX7, RFXANK, RFXAP, RHOXF1, RHOXF2, RHOXF2B, RLF, RNF141, RNF4, RNF6, RORA, RORB, RORC, RPL7, RREB1, RRN3, RTL3, RTL4, RUNX1, RUNX1T1, RUNX2, RUNX3, RXRA, RXRB, RXRG, SALL1, SALL2, SALL4, SARNP, SATB1, SATB2, SCAND1, SCMH1, SCML1, SCML2, SCML4, SCRT1, SCRT2, SCYL1, SEBOX, SHOX, SHOX2, SIM1, SIM2, SIN3A, SIX1, SIX2, SIX3, SIX4, SIX5, SIX6, SLC26A3, SLC2A4RG, SLC30A9, SMAD1, SMAD2, SMAD3, SMAD4, SMAD5, SMAD6, SMAD7, SMAD9, SMARCA4, SNAI1, SNAI2, SNAI3, SNAPC2, SNAPC4, SNAPC5, SOHLH1, SOHLH2, SOX1, SOX10, SOX11, SOX12, SOX13, SOX14, SOX15, SOX17, SOX18, SOX2, SOX21, SOX3, SOX30, SOX4, SOX5, SOX6, SOX7, SOX8, SOX9, SP1, SP100, SP140, SP2, SP3, SP4, SP5, SP6, SP7, SP8, SPDEF, SPEN, SPI1, SPIB, SPIC, SPZ1, SREBF1, SREBF2, SRF, SRY, ST18, STAT1, STAT2, STAT3, STAT4, STAT5A, STAT5B, STAT6, STRN3, SUPT4H1, SUPT6H, TADA2A, TADA3, TAF10, TAF12, TAF13, TAF1B, TAF1D, TAF2, TAF4, TAF4B, TAF5, TAF5L, TAF6, TAF7, TAF9, TAF9B, TAL1, TAL2, TARDBP, TBL1X, TBL1XR1, TBP, TBPL2, TBR1, TBX1, TBX10, TBX15, TBX18, TBX19, TBX2, TBX20, TBX21, TBX22, TBX3, TBX4, TBX5, TBX6, TBXT, TCEAL1, TCEANC2, TCF12, TCF15, TCF19, TCF20, TCF21, TCF23, TCF25, TCF3, TCF4, TCF7, TCF7L1, TCF7L2, TCFL5, TEAD1, TEAD2, TEAD3, TEAD4, TEF, TFAM, TFAP2A, TFAP2B, TFAP2C, TFAP2D, TFAP2E, TFAP4, TFCP2, TFCP2L1, TFDP1, TFDP2, TFDP3, TFE3, TFEB, TFEC, TFIP11, TGIF1, TGIF2, TGIF2LX, TGIF2LY, THAP1, THAP11, THAP7, THOC1, THRA, THRB, TLX1, TLX2, TLX3, TMEM229A, TOP2A, TOP2B, TOX2, TP53, TP63, TP73, TPRX1, TRAFD1, TRERF1, TRIM16, TRIM22, TRIM25, TRIM27, TRIM28, TRIM29, TRPS1, TSC22D1, TSC22D2, TSC22D3, TSC22D4, TSHZ1, TSHZ2, TSHZ3, TSLIG1, TULP4, TUT4, TUT7, TWIST1, TWIST2, UBN1, UBP1, UHRF1, UNCX, USF1, USF2, UTF1, VAV1, VAX1, VAX2, VDR, VENTX, VEZF1, VPS72, VSX1, VSX2, WIZ, WNT5A, WT1, XBP1, YBX1, YBX2, YEATS4, YY1, YY2, ZBBX, ZBED1, ZBED2, ZBED3, ZBED4, ZBTB1, ZBTB10, ZBTB11, ZBTB12, ZBTB16, ZBTB17, ZBTB2, ZBTB20, ZBTB22, ZBTB24, ZBTB25, ZBTB26, ZBTB3, ZBTB32, ZBTB33, ZBTB34, ZBTB35, ZBTB37, ZBTB38, ZBTB39, ZBTB4, ZBTB40, ZBTB41, ZBTB43, ZBTB44, ZBTB45, ZBTB46, ZBTB47, ZBTB48, ZBTB49, ZBTB5, ZBTB6, ZBTB7A, ZBTB7B, ZBTB7C, ZBTB8A, ZBTB9, ZC3H10, ZC3H11A, ZC3H12A, ZC3H12B, ZC3H12C, ZC3H12D, ZC3H13, ZC3H14, ZC3H15, ZC3H18, ZC3H3, ZC3H4, ZC3H6, ZC3H7A, ZC3H7B, ZC3H8, ZC3HAV1, ZC3HAV1L, ZC3HC1, ZC4H2, ZCCHC10, ZCCHC12, ZCCHC13, ZCCHC14, ZCCHC17, ZCCHC2, ZCCHC24, ZCCHC3, ZCCHC4, ZCCHC7, ZCCHC8, ZCCHC9, ZCRB1, ZCWPW1, ZCWPW2, ZDBF2, ZDHHC1, ZDHHC11, ZDHHC11B, ZDHHC12, ZDHHC13, ZDHHC14, ZDHHC15, ZDHHC16, ZDHHC17, ZDHHC18, ZDHHC19, ZDHHC2, ZDHHC20, ZDHHC21, ZDHHC22, ZDHHC23, ZDHHC24, ZDHHC3, ZDHHC4, ZDHHC5, ZDHHC6, ZDHHC7, ZDHHC8, ZDHHC9, ZEB1, ZEB2, ZFAND1, ZFAND2A, ZFAND2B, ZFAND3, ZFAND5, ZFAND6, ZFAT, ZFC3H1, ZFHX2, ZFHX3, ZFHX4, ZFP1, ZFP14, ZFP2, ZFP28, ZFP3, ZFP30, ZFP36, ZFP36L1, ZFP36L2, ZFP37, ZFP41, ZFP42, ZFP57, ZFP62, ZFP64, ZFP82, ZFP90, ZFP91, ZFP92, ZFPL1, ZFPM1, ZFPM2, ZFR, ZFR2, ZFX, ZFY, ZFYVE1, ZFYVE16, ZFYVE19, ZFYVE21, ZFYVE26, ZFYVE27, ZFYVE28, ZFYVE9, ZGLP1, ZGPAT, ZHX1, ZHX2, ZHX3, ZIC1, ZIC2, ZIC3, ZIC5, ZIK1, ZIM2, ZIM3, ZKSCAN1, ZKSCAN2, ZKSCAN3, ZKSCAN4, ZKSCAN5, ZMAT1, ZMAT2, ZMAT3, ZMAT4, ZMAT5, ZMIZ1, ZMIZ2, ZMYM1, ZMYM2, ZMYM3, ZMYM4, ZMYM5, ZMYM6, ZMYND10, ZMYND11, ZMYND12, ZMYND15, ZMYND19, ZMYND8, ZNF10, ZNF100, ZNF101, ZNF107, ZNF114, ZNF117, ZNF12, ZNF121, ZNF124, ZNF132, ZNF133, ZNF134, ZNF135, ZNF136, ZNF138, ZNF14, ZNF140, ZNF141, ZNF142, ZNF146, ZNF148, ZNF154, ZNF155, ZNF157, ZNF16, ZNF160, ZNF165, ZNF169, ZNF17, ZNF174, ZNF175, ZNF177, ZNF18, ZNF180, ZNF181, ZNF182, ZNF184, ZNF185, ZNF189, ZNF19, ZNF195, ZNF197, ZNF2, ZNF20, ZNF200, ZNF202, ZNF205, ZNF207, ZNF208, ZNF211, ZNF212, ZNF213, ZNF214, ZNF215, ZNF217, ZNF219, ZNF22, ZNF221, ZNF222, ZNF223, ZNF224, ZNF225, ZNF226, ZNF227, ZNF229, ZNF23, ZNF230, ZNF232, ZNF233, ZNF234, ZNF235, ZNF236, ZNF239, ZNF24, ZNF248, ZNF25, ZNF250, ZNF251, ZNF253, ZNF254, ZNF256, ZNF257, ZNF26, ZNF260, ZNF263, ZNF264, ZNF266, ZNF267, ZNF268, ZNF273, ZNF274, ZNF275, ZNF276, ZNF277, ZNF28, ZNF280A, ZNF280B, ZNF280C, ZNF280D, ZNF281, ZNF282, ZNF283, ZNF284, ZNF285, ZNF286A, ZNF287, ZNF292, ZNF296, ZNF3, ZNF30, ZNF300, ZNF302, ZNF304, ZNF311, ZNF316, ZNF317, ZNF318, ZNF319, ZNF32, ZNF320, ZNF324, ZNF324B, ZNF326, ZNF329, ZNF331, ZNF333, ZNF334, ZNF335, ZNF337, ZNF33A, ZNF33B, ZNF34, ZNF341, ZNF343, ZNF346, ZNF347, ZNF35, ZNF350, ZNF354A, ZNF354B, ZNF354C, ZNF358, ZNF362, ZNF365, ZNF366, ZNF367, ZNF37A, ZNF382, ZNF383, ZNF384, ZNF385A, ZNF385B, ZNF385C, ZNF385D, ZNF391, ZNF394, ZNF395, ZNF396, ZNF397, ZNF398, ZNF404, ZNF407, ZNF408, ZNF41, ZNF410, ZNF414, ZNF415, ZNF416, ZNF417, ZNF418, ZNF419, ZNF420, ZNF423, ZNF425, ZNF426, ZNF428, ZNF429, ZNF43, ZNF430, ZNF431, ZNF432, ZNF433, ZNF436, ZNF438, ZNF439, ZNF44, ZNF440, ZNF441, ZNF442, ZNF443, ZNF444, ZNF445, ZNF446, ZNF449, ZNF45, ZNF451, ZNF454, ZNF460, ZNF461, ZNF462, ZNF467, ZNF468, ZNF469, ZNF470, ZNF471, ZNF473, ZNF474, ZNF479, ZNF48, ZNF480, ZNF483, ZNF484, ZNF485, ZNF486, ZNF488, ZNF490, ZNF491, ZNF492, ZNF493, ZNF496, ZNF497, ZNF500, ZNF501, ZNF502, ZNF503, ZNF506, ZNF507, ZNF510, ZNF511, ZNF512, ZNF512B, ZNF513, ZNF514, ZNF516, ZNF517, ZNF518A, ZNF518B, ZNF519, ZNF521, ZNF524, ZNF526, ZNF527, ZNF528, ZNF529, ZNF530, ZNF532, ZNF534, ZNF536, ZNF540, ZNF541, ZNF543, ZNF544, ZNF546, ZNF547, ZNF548, ZNF549, ZNF550, ZNF551, ZNF552, ZNF554, ZNF555, ZNF556, ZNF557, ZNF558, ZNF559, ZNF560, ZNF561, ZNF562, ZNF563, ZNF564, ZNF565, ZNF566, ZNF567, ZNF568, ZNF569, ZNF57, ZNF570, ZNF571, ZNF572, ZNF573, ZNF574, ZNF575, ZNF576, ZNF577, ZNF578, ZNF579, ZNF580, ZNF581, ZNF582, ZNF583, ZNF584, ZNF585A, ZNF585B, ZNF586, ZNF587, ZNF589, ZNF592, ZNF593, ZNF594, ZNF595, ZNF596, ZNF597, ZNF598, ZNF599, ZNF600, ZNF606, ZNF607, ZNF608, ZNF609, ZNF610, ZNF611, ZNF613, ZNF614, ZNF615, ZNF616, ZNF618, ZNF619, ZNF620, ZNF621, ZNF622, ZNF623, ZNF624, ZNF625, ZNF626, ZNF627, ZNF628, ZNF629, ZNF630, ZNF638, ZNF639, ZNF641, ZNF644, ZNF646, ZNF648, ZNF649, ZNF652, ZNF653, ZNF654, ZNF655, ZNF658, ZNF660, ZNF662, ZNF664, ZNF665, ZNF667, ZNF668, ZNF669, ZNF670, ZNF671, ZNF672, ZNF674, ZNF675, ZNF676, ZNF677, ZNF678, ZNF680, ZNF681, ZNF682, ZNF683, ZNF684, ZNF687, ZNF688, ZNF689, ZNF69, ZNF691, ZNF692, ZNF695, ZNF696, ZNF697, ZNF699, ZNF7, ZNF70, ZNF700, ZNF701, ZNF703, ZNF704, ZNF705A, ZNF705D, ZNF705G, ZNF706, ZNF707, ZNF708, ZNF709, ZNF71, ZNF710, ZNF711, ZNF713, ZNF714, ZNF716, ZNF717, ZNF718, ZNF721, ZNF726, ZNF727, ZNF728, ZNF730, ZNF732, ZNF735, ZNF737, ZNF74, ZNF740, ZNF746, ZNF747, ZNF749, ZNF750, ZNF75A, ZNF75D, ZNF76, ZNF761, ZNF763, ZNF764, ZNF765, ZNF766, ZNF768, ZNF77, ZNF770, ZNF771, ZNF772, ZNF773, ZNF774, ZNF775, ZNF776, ZNF777, ZNF778, ZNF780A, ZNF780B, ZNF782, ZNF784, ZNF785, ZNF786, ZNF787, ZNF789, ZNF79, ZNF790, ZNF791, ZNF792, ZNF793, ZNF799, ZNF8, ZNF80, ZNF800, ZNF804A, ZNF804B, ZNF805, ZNF808, ZNF81, ZNF813, ZNF816, ZNF821, ZNF823, ZNF827, ZNF829, ZNF83, ZNF830, ZNF831, ZNF835, ZNF836, ZNF837, ZNF839, ZNF84, ZNF841, ZNF843, ZNF844, ZNF845, ZNF846, ZNF85, ZNF852, ZNF853, ZNF860, ZNF862, ZNF875, ZNF90, ZNF91, ZNF92, ZNF93, ZNF98, ZNF99, ZNFX1, ZNHIT1, ZNHIT2, ZNHIT3, ZNHIT6, ZRANB1, ZRANB2, ZRANB3, ZRSR2, ZSCAN1, ZSCAN10, ZSCAN12, ZSCAN16, ZSCAN18, ZSCAN2, ZSCAN20, ZSCAN21, ZSCAN22, ZSCAN23, ZSCAN29, ZSCAN30, ZSCAN4, ZSCAN5A, ZSCAN5B, ZSWIM1, ZSWIM2, ZSWIM3, ZSWIM4, ZSWIM5, ZSWIM6, ZSWIM7, ZUP1, ZXDA, ZXDB, ZXDC, ZZEF1, ZZZ3
